Paper: PMC9783521
Gene lists read by software from the paper's tables and supplementary files (Rummagene). Names were converted to human gene symbols, whatever the organism studied; row order is not kept.

Column: molecules-27-08918.nxml--Unnamed_0
Caption: 0.05. Bars were produced with both heat treatment (Table 4) and without heat treatment (**Table 5**)  Texture analysis of the designed formulations without thermal treatmentF1F2F3F4F5F6F7F8F9F10F11F12
Genes (10): F7, F2, F11, F8, F12, F9, F3, ATP5PF, F10, F5
